Source: Rummagene, which extracts columns of genes from supplementary tables. Genes are given as human symbols even where the study used another organism, and not in the table's order.

Genes (7): NPY, CARTPT, FFAR2, POMC, AGRP, GLP1R, PYY
Column: FNR-64-3525.nxml--Gene
Caption: Bio-Rad, USA. The primers for the genes targeted in this study are listed in **Table 1**  The primers used for real-time RT-PCRPOMCCARTAGRPNPYFFAR2GLP-1PYYPYY-Y2GLP-1Rantisenseβ-actin18s RNA

Paper: PMC7054644
